Gene lists read by software from the paper's tables and supplementary files (Rummagene). Names were converted to human gene symbols, whatever the organism studied; row order is not kept.

Genes (19): ADCY8 ADRB2 ANK3 APOE BDNF COMT DBH DPP6 DRD2 DRD3 FAAH GABRB3 MAOB NOS1AP NR3C1 PRTFDC1 RORA SLC1A1 SLC6A4
Column: CN-15-831.nxml--Unnamed_0
Caption: **1**  Genetic loci and SNPs examined in military veteransSNPs with strong evidenceBDNFrs6265COMTrs4680D2DRrs1800497rs6277, rs1799732, rs1800497DRD3SLC6A4rs16965628, rs25531rs25531rs25531, rs4795541NR3C1rs41423247rs41423247, rs6195GeneCRHR-2SNPs with weak evidenceADCY8ADRB2ANK3APOEApo-ε4DBHDPP6FAAHFΚBP5GABRB3MAOBNOS1APPRKCΑPRTFDC1RORASLC1A1

Paper: PMC5652029
